Paper: PMC10844292 (part 4 of 5)
Source: Rummagene, which extracts columns of genes from supplementary tables. Genes are given as human symbols even where the study used another organism, and not in the table's order.

Column: 41467_2024_45213_MOESM6_ESM.xlsx-CD4_O_RemV_vs_RemB-marker
Genes (131): MYO18A SELL JUN CASP5 PCNA GNAI2 LAMP1 STAT3 IGBP1 LTB GAPDH MYD88 TCF7 TRIB2 LAT CD3E RPN2 EGR1 CCL5 CST7 CD52 CXCR4 LGALS3 CD6 KDELR1 STAT5A CD74 NKG7 CD37 JUNB PRDM1 CD79B GNLY GIMAP5 GZMK PRF1 GZMH CD3G BIRC3 BIN2 DUSP2 ADA TNF PDIA6 IL12RB1 GZMA GZMB CCND2 ITGB2 CD7 CD2 CX3CR1 FTH1 LGALS1 GIMAP2 CD28 BTG1 IL23R CD5 S100A10 CD48 FYN ICOS IL4R KLRG1 VSIR IFITM3 LCK CD4 FOXP3 BAX LAP3 ITGA4 ATF6B FYB1 RGS1 LGALS9 ANXA5 TBX21 CD69 RUNX3 CTSW ITGAE PIK3IP1 CD44 DOCK8 CD27 STAT1 TNFSF8 STAT4 APOBEC3C IKZF1 PASK BCL11B MYC TNFSF10 IFNG LIPA FOSB CD247 IL2RB STAT6 SELPLG ZAP70 CCL4 DUSP1 DUSP4 TRAT1 CD300A BCL2 CD3D VPS28 KLRB1 RIPOR2 CTLA4 LEF1 CTSD TNFRSF4 NCOR2 CXCR3 IFITM2 XBP1 IL32 APOBEC3G ARL4C PTPRC CD63 IL7R ELMO2 PDIA4 TNFRSF25

Column: 41467_2024_45213_MOESM6_ESM.xlsx-CD4_P_FlareB_vs_RemB-marker
Genes (129): FAS PDIA4 PDIA6 NKG7 CTSD LAT GAPDH FYN CD69 BCL11B PRDM1 TNFSF8 CD7 LGALS9 SELPLG TRIB2 NCOR2 APOBEC3C SELL IL32 DUSP4 CCL5 LIPA RORA DOCK8 GNAI2 CD48 CD3E FOXP3 BTG1 GZMK APOBEC3G S100A10 IKZF1 CD37 BCL2 STAT6 CD3G ADA ARL4C IL23R CD300A IL7R PASK FTH1 ELMO2 PIK3IP1 PRF1 TRAT1 IL12RB1 ITGA4 VSIR ZAP70 CASP5 CD27 IL2RA STAT4 IL2RB DUSP1 EGR1 CD247 ITGAE STAT3 ICOS LAMP1 KLRB1 CD3D CD79B LAP3 CD63 LGALS1 STAT5A CXCR4 LTB TNFRSF25 LCK GIMAP5 CCR5 TNF BIRC3 RPN2 ANXA5 CD4 IFITM2 CYB5B CD5 CCND2 CD2 BIN2 MYO18A RORC ITGB2 TSPAN32 VPS28 CD28 CTSW MYC RUNX3 CTLA4 GZMA TCF7 MYD88 BAX CD74 GIMAP2 RIPOR2 PCNA CXCR3 XBP1 LEF1 CD6 PTPRC IGBP1 CD44 CD52 FOSB LGALS3 JUNB DUSP2 IL4R ATF6B DPP4 CNOT2 TNFSF10 RGS1 JUN CST7 FYB1 IFITM3

Column: 41467_2024_45213_MOESM6_ESM.xlsx-CD4_P_FlareV_vs_FlareB-marker
Genes (130): MYD88 TNFSF10 LGALS3 IGBP1 SELPLG CNOT2 CD7 FOSB CD44 ANXA5 RUNX3 BAX KDELR1 TRAT1 CXCR4 XBP1 BCL2 LCK GZMK CTLA4 TRIB2 CCL4 RGS1 DUSP1 APOBEC3C CASP5 GAPDH ARL4C DUSP2 PTPRC PIK3IP1 FTH1 LTB CD69 SELL CD247 CBLB CD4 IFNGR1 IL7R CTSW IKZF1 PASK LEF1 NCOR2 ITGB2 FOXP3 PCNA LIPA RORC DPP4 CD2 FYN CST7 TCF7 GIMAP5 IFITM2 GIMAP2 GNAI2 NKG7 PDIA4 CTSD FYB1 MYO18A CD3G CCR5 DOCK8 BTG1 TSPAN32 IL23R CD52 LAT IL4R ITGA4 ADA CD3E TNFRSF25 CD3D LAP3 ATF6B CD27 IL32 S100A10 LGALS9 CYB5B VSIR STAT4 CCL5 ITGAE CD28 GZMA CD48 IL2RA CD63 BIRC3 LAMP1 PRF1 CD300A TNFSF8 CD74 BCL11B JUN STAT6 ICOS JUNB KLRB1 CD5 CD6 MYC TNF ZAP70 STAT5A DUSP4 APOBEC3G IFNG CD37 PDIA6 VPS28 IFITM3 LGALS1 PRDM1 IL12RB1 CXCR3 CCND2 IL2RB FAS RPN2 RIPOR2 STAT3 BIN2

Column: 41467_2024_45213_MOESM6_ESM.xlsx-CD4_P_FlareV_vs_RemV-marker
Genes (132): CCL5 S100A10 JUNB FOSB CD52 STAT4 BIN2 GNAI2 NKG7 SELPLG TNFSF10 KDELR1 CXCR3 PDIA4 CTLA4 PDIA6 PRF1 ATF6B GIMAP2 ICOS VPS28 VSIR MYC IGBP1 BAX CXCR4 CD5 ADA IL2RB DUSP4 CD37 STAT5A LGALS9 CD48 CASP5 LGALS3 LGALS1 ITGB2 FAS CD2 BCL2 IL12RB1 BCL11B CD74 RPN2 IL4R RGS1 IL32 XBP1 RUNX3 TNF CCND2 TNFRSF25 CD69 CD63 DUSP2 RIPOR2 GIMAP5 CYB5B CD6 CD28 CST7 BIRC3 TSPAN32 IFITM3 STAT1 TCF7 CD3D PASK LAMP1 TNFSF8 FYB1 APOBEC3G DOCK8 ANXA5 TRIB2 TIGIT LCK LAT RORC CTSD PCNA LEF1 IFITM2 CD3E MYD88 STAT6 TRAT1 STAT3 IL7R DUSP1 CD247 LAP3 ITGA4 PRDM1 MYO18A NCOR2 CD7 PTPRC CD300A GNLY LTB ARL4C CD4 CTSW CD44 JUN CD3G EGR1 IFNGR1 RORA LIPA CNOT2 ITGAE GAPDH CD27 PIK3IP1 GZMA FTH1 IFNG IKZF1 CBLB SELL APOBEC3C IL23R FOXP3 GZMK FYN CCL4 ZAP70 KLRB1 BTG1

Column: 41467_2024_45213_MOESM6_ESM.xlsx-CD4_P_RemV_vs_RemB-marker
Genes (124): FOXP3 TNFSF10 IL32 DOCK8 LAMP1 ITGA4 IL2RB TIGIT BTG1 PIK3IP1 VPS28 SELL PCNA ELMO2 FYB1 DUSP2 CASP5 ICOS CCL5 BCL11B KDELR1 GAPDH CD44 PRF1 EGR1 FYN PTPRC CD69 RORA TCF7 CTSW CST7 ITGAE CD74 JUN LIPA S100A10 JUNB FTH1 APOBEC3G ITGB2 GNLY ATF6B IL2RA DUSP4 IL23R IFITM2 CD247 MYD88 GNAI2 TRAT1 CD3E DUSP1 PRDM1 LGALS9 CD27 STAT6 RUNX3 CXCR4 RPN2 CD5 CD48 RIPOR2 CD4 IGBP1 APOBEC3C PDIA4 CD3G NKG7 KLRB1 GIMAP5 XBP1 FAS STAT1 SELPLG RGS1 CNOT2 STAT4 LEF1 BIRC3 STAT3 TNFSF8 CTLA4 LGALS3 LAP3 BIN2 DPP4 CD7 PDIA6 CD3D CD79B TNFRSF25 VSIR IFITM3 PASK TNF ANXA5 IL12RB1 CD37 LCK ZAP70 LTB CD63 IL4R CD52 CD2 ARL4C RORC STAT5A TRIB2 NCOR2 BAX MYO18A GIMAP2 CCND2 ADA GZMA LAT IL7R FOSB CD6 IKZF1 LGALS1 MYC

Column: 41467_2024_45213_MOESM6_ESM.xlsx-CD4_Q_FlareB_vs_RemB-marker
Genes (113): BCL2A1 LEF1 CD7 CTSW VPS28 FYB1 CNOT2 RUNX3 IFITM3 TNFSF8 TSPAN32 CHI3L2 PDIA4 CD52 DPP4 BCL2 TRIB2 JUNB GNAI2 CD4 GIMAP2 IL32 CD5 FOXP1 CYB5B RGS1 NCOR2 JUN CD37 LAMP1 CCR7 DUSP2 ICOS CCL5 TNFSF10 CXCR4 CD2 FOXO1 CTSD PCNA CD48 IL7R SELPLG STAT5A FOSB PTPRC CD28 VSIR IL4R BCL11B DOCK8 ADA CCND2 LGALS1 S100A10 RIPOR2 TRAT1 CTLA4 TNFRSF25 IKZF1 LTA CASP5 LGALS9 TCF7 CD74 CD3D CD247 IL2RB STAT6 SELL IL23R ITGB2 BIN2 ITGAE FYN STAT4 GAPDH CD27 RPN2 LAP3 PIK3IP1 ANXA5 LAT TXK LIPA EGR1 ZAP70 ATF6B XBP1 PASK CD44 IFITM2 MYC LTB IGBP1 CD6 CD69 BIRC3 CD3E ITGA4 KLRB1 GIMAP5 CXCL5 DUSP1 LCK COPG1 CD63 ARL4C STAT3 MYO18A CD3G BAX BTG1

Column: 41467_2024_45213_MOESM6_ESM.xlsx-CD4_Q_FlareV_vs_FlareB-marker
Genes (106): TRAT1 LAT GAPDH FOXP1 CD5 IFITM2 CD48 XBP1 TXK STAT4 IFNGR1 TSPAN32 ITGAE FOSB CD7 BCL11B TNFSF10 TRIB2 PRDM1 NCOR2 CD27 FOXO1 ITGB2 CD74 VSIR EGR1 JUNB CXCR4 BIN2 IL7R CD44 PIK3IP1 CD247 DPP4 ITGA4 TNFSF8 FYN PDIA4 BTG1 ATF6B MYC CD37 JUN LTB GIMAP2 DOCK8 RGS1 MYO18A BIRC3 IL23R ELMO2 LAMP1 IL4R RUNX3 LCK BAX IFITM3 CTSW LGALS9 PASK BCL2 CCR7 STAT5A GIMAP5 CD3D TCF7 CD63 IL2RB VPS28 RPN2 IKZF1 ZAP70 S100A10 CHI3L2 SELL DUSP1 CASP5 CD4 GNAI2 LAP3 CNOT2 CTSD FYB1 CD69 LTA IL32 IGBP1 TNFRSF25 CCND2 LIPA CD6 ICOS CD52 CD3G ARL4C PTPRC CD2 ANXA5 CD3E STAT6 ADA DUSP2 RIPOR2 CD28 LEF1 SELPLG

Column: 41467_2024_45213_MOESM6_ESM.xlsx-CD4_Q_FlareV_vs_RemV-marker
Genes (116): CASP5 ZAP70 TRAT1 SELPLG CD74 LIPA GNAI2 SELL TSPAN32 MYC CD5 CD37 CD44 STAT6 ITGA4 TCF7 CCR7 TNF LTB CD69 ITGB2 FYB1 GAPDH LAT CD6 VSIR CD48 TNFRSF25 CD3D CTSD TNFSF8 BAX CD2 XBP1 IGBP1 CD52 LGALS9 IFNGR1 FYN LGALS1 RPN2 STAT4 VPS28 GIMAP2 BIN2 IL7R FOSB S100A10 STAT1 CD63 CXCR4 CNOT2 PIK3IP1 EGR3 LEF1 PDIA6 IKZF1 STAT5A IL32 PTPRC CTSW S100A9 NCOR2 JUN LAMP1 MYD88 DUSP2 RGS1 JUNB ITGAE CD27 CD3E FOXO1 NAMPT ARL4C CD4 DUSP1 DPP4 BIRC3 ADA TRIB2 CD247 IL2RB RUNX3 LCK TNFSF10 IL4R DOCK8 IFITM2 GIMAP5 CHI3L2 ANXA5 STAT3 RIPOR2 ELMO2 BCL2A1 MYO18A LAP3 IL23R EGR1 TXK BCL2 CD3G IFITM3 BCL11B CCND2 ICOS BACH2 PASK CXCL5 LTA PRDM1 CD7 RORA CD79B BTG1

Column: 41467_2024_45213_MOESM6_ESM.xlsx-CD4_Q_RemV_vs_RemB-marker
Genes (122): CASP5 BACH2 ELMO2 TRAT1 CCR7 RGS1 JUN LCK ITGA4 IL7R CTLA4 IFITM3 STAT6 RPN2 TNFSF8 FOXP1 CD69 CCND2 RORA ITGB2 ADA LTA PCNA IL32 JUNB DPP4 LIPA LGALS9 CXCR4 CCL5 GNAI2 SELPLG CD44 RIPOR2 IL23R STAT5A DUSP1 CTSD STAT3 LAP3 KLRB1 XBP1 ZAP70 S100A10 GIMAP5 CYB5B IL2RB TRIB2 DUSP2 MYC TXK PTPRC STAT4 CD63 CD7 IGBP1 CTSW ARL4C BTG1 IL4R VPS28 GAPDH TNFSF10 LAT BAX LAMP1 SELL GIMAP2 STAT1 CD2 BCL2 MYO18A LEF1 BIRC3 CD27 PASK VSIR IKZF1 NAMPT TCF7 COPG1 PIK3IP1 TSPAN32 CD3D CD4 CD3E FOXO1 CD5 CD48 TNF PDIA4 FYN FOSB FYB1 BCL2A1 TNFRSF25 CD6 CD74 ITGAE CD79B CNOT2 RUNX3 S100A9 PDIA6 ANXA5 BCL11B EGR1 CD3G EGR3 MYD88 ICOS CD37 LTB CXCL5 CD52 ATF6B IFITM2 BIN2 CD247 LGALS1 DOCK8 NCOR2

Column: 41467_2024_45213_MOESM6_ESM.xlsx-CD8_A_FlareB_vs_RemB-marker
Genes (120): CD63 IKZF1 JUNB APOBEC3G CNOT2 TIGIT CASP5 CD37 MYD88 CD69 FYN DOCK8 VPS28 GNAI2 TBX21 CCND2 YBX3 CXCR4 CD3D CST7 CD8B LAG3 BCL11B TCF7 LTB CD7 CD8A CXCR3 GIMAP2 IGBP1 PDIA6 CD3G KLRK1 CTSD APOBEC3C ITGA4 XBP1 CBLB PDIA4 STAT4 ZAP70 CD247 PRDM1 KLRG1 CD5 CD44 STAT6 STAT5A VSIR RIPOR2 NKG7 EOMES FYB1 ADA LEF1 ATF6B CD27 ANXA5 PRF1 JUN BIN2 IL32 PTPRC S100A10 IFITM2 CCL4 CD6 IFNG NCOR2 CCL5 DUSP1 TRAT1 CCL3 CD52 RGS1 LAMP1 GAPDH TNFSF8 GIMAP5 GNLY CD2 SELL KLRB1 BAX FOSB TSPAN32 SELPLG LAT GZMK BTG1 RPN2 GZMA IFITM3 ITGB2 CD300A EGR1 IL2RB LIPA CD74 ARL4C PCNA IL4R STAT3 LCK IFNGR1 FAS RUNX3 CTSW CCR7 CD3E IL23R LGALS1 IL7R MYO18A PIK3IP1 GZMH PASK TNF DUSP2 CD48

Column: 41467_2024_45213_MOESM6_ESM.xlsx-CD8_A_FlareV_vs_FlareB-marker
Genes (122): FYN CD300A CD44 KLRK1 BCL11B SELPLG YBX3 APOBEC3G PDIA4 GZMK IFNGR1 ADA GNAI2 CD27 BAX EGR1 RPN2 LCK MYO18A CASP5 MYD88 MS4A1 CD52 IL32 CD28 CD3D PDIA6 APOBEC3C CD247 TCF7 IL23R CD74 TRAT1 LTB RIPOR2 TBX21 GIMAP2 JUN VPS28 GZMA TNF IFITM2 CD3E STAT6 CD69 PTPRC SELL CD48 DOCK8 IKZF1 CBLB CD8A ATF6B CCR7 BIN2 GAPDH PCNA IFITM3 CNOT2 STAT3 CD6 CTSW CTSD KLRG1 CD8B STAT4 RUNX3 JUNB ANXA5 IL7R S100A10 IGBP1 CST7 LAT GZMH IL4R CXCR4 ITGB2 CD37 LAG3 BCL2 PRDM1 GIMAP5 NCOR2 PASK IFNG DUSP2 ARL4C LGALS1 TSPAN32 CCND2 CD7 IL2RB ZAP70 TNFSF8 STAT5A CD2 EOMES BTG1 VSIR CD5 DUSP1 LEF1 CCL3 KLRB1 PIK3IP1 CD63 TIGIT FYB1 CCL5 FOSB MYC ITGA4 CCL4 RGS1 XBP1 NKG7 PRF1 CXCR3 LIPA CD3G LAMP1

Column: 41467_2024_45213_MOESM6_ESM.xlsx-CD8_A_FlareV_vs_RemV-marker
Genes (122): PIK3IP1 KLRG1 CTSD JUN VSIR IKZF1 PRDM1 TBX21 BTG1 ZAP70 PCNA CCR7 FYB1 APOBEC3C YBX3 LAMP1 GZMK STAT5A LIPA LGALS1 CD247 PDIA6 ATF6B BCL11B RUNX3 ITGB2 PTPRC KLRB1 CCL3 DUSP2 CBLB IFNG GIMAP5 CD27 TSPAN32 SELPLG APOBEC3G IFITM3 CD3D ARL4C CD7 RPN2 MS4A1 LAG3 CD69 IL4R FAS CD8B KLRK1 FYN CST7 GNAI2 CD44 LEF1 RGS1 GZMH CD8A GZMA STAT3 BAX CD74 NKG7 TRAT1 IL23R STAT4 CASP5 GIMAP2 CD37 EGR1 IL32 PASK S100A10 IFITM2 GNLY CD52 PRF1 CD6 IFNGR1 GAPDH CXCR3 CXCR4 DUSP1 CCND2 VPS28 MYC BCL2 CD63 LTB MYD88 IL2RB LCK TNF XBP1 SELL ANXA5 CD3E PDIA4 CCL5 CD2 STAT6 JUNB CD48 CD3G CD5 BIN2 RIPOR2 CD300A DOCK8 IGBP1 NCOR2 IL7R MYO18A TNFSF8 CCL4 TCF7 LAT CTSW CNOT2 CD28 FOSB ITGA4 TIGIT

Column: 41467_2024_45213_MOESM6_ESM.xlsx-CD8_A_RemV_vs_RemB-marker
Genes (115): IL23R RPN2 PTPRC CD2 IL7R GZMH ITGA4 CD69 IFNG CTSD APOBEC3C DOCK8 LTB XBP1 PIK3IP1 TRAT1 ANXA5 ARL4C VSIR RGS1 CD247 FYB1 CXCR4 CD300A TSPAN32 CCL5 IL32 CD44 CD8B BCL2 CD74 BCL11B CD8A LAMP1 GZMK STAT6 CD3E CASP5 CCL4 APOBEC3G IKZF1 BIN2 TCF7 LCK IGBP1 STAT5A BTG1 IL4R DUSP2 YBX3 LEF1 PRF1 GNLY FOSB SELPLG PRDM1 IL2RB TBX21 CST7 PASK PDIA6 CD5 S100A10 KLRB1 CCR7 DUSP1 VPS28 CXCR3 FYN LGALS1 NCOR2 LIPA CTSW CD6 GZMA CD48 CD37 SELL CBLB CD3D GAPDH STAT4 EGR1 LAT CD52 LAG3 BAX FAS GIMAP5 ITGB2 NKG7 CCND2 CD63 KLRG1 GNAI2 CD3G KLRK1 ATF6B PCNA TIGIT RUNX3 JUNB RIPOR2 MYO18A CD27 ZAP70 STAT3 MYD88 IFITM2 GIMAP2 JUN IFITM3 TNFSF8 CD7 TNF

Column: 41467_2024_45213_MOESM6_ESM.xlsx-CD8_B_FlareB_vs_RemB-marker
Genes (121): VPS28 CD3E SELL ELMO2 PIK3IP1 ZNF683 CD7 IFNG DUSP1 CASP5 CD27 IL23R BIN2 RIPOR2 PRF1 ATF6B CX3CR1 PDIA6 XBP1 IKZF1 BTG1 MYO18A KLRK1 CD44 PRDM1 SELPLG IFITM2 DOCK8 GZMB LAT ADA GNAI2 STAT4 YBX3 KLRB1 MYD88 CST7 IL7R CTSW FYB1 ITGAM APOBEC3G IL32 DUSP2 NKG7 PIK3AP1 STAT6 ARL4C CXCR4 EGR1 STAT3 CD247 IGBP1 GIMAP5 CD8A CD5 CD37 IFNGR1 ITGAE CD8B S100A10 IL2RB ANXA5 ITGA4 JUNB CD300A B3GAT1 LCK GIMAP2 LAP3 TNF CTSD CD69 CD48 GNLY ZAP70 CCND2 PTPRC RPN2 CXCR3 GZMH RGS1 PDIA4 LGALS1 CD3G CCL3 CBLB APOBEC3C BCL11B TCF7 TIGIT CD3D PCNA FOSB LIPA CD52 CD74 IL4R GAPDH KLRG1 CCL4 GZMA CD244 FYN LAMP1 CD63 FCGR3A JUN ITGB2 BAX IFITM3 RUNX3 NCOR2 CCL5 CD6 TSPAN32 TBX21 CD2 GZMK LAG3 VSIR

Column: 41467_2024_45213_MOESM6_ESM.xlsx-CD8_B_FlareV_vs_FlareB-marker
Genes (124): ADA CD6 IL12RB1 LIPA BIN2 APOBEC3C ZNF683 JUNB VPS28 ANXA5 LAT CCL4 CD8A RIPOR2 IL32 TSPAN32 GAPDH CD52 CTSW ITGB2 CD8B JUN CD5 TCF7 KLRK1 CD3G STAT6 PIK3AP1 BAX B3GAT1 CCND2 IFITM2 STAT3 IL2RB CD63 CD244 BCL11B RGS1 LCK CNOT2 CD247 FYN CD7 ITGAE PDIA4 GZMH CD3D MYO18A RUNX3 ATF6B RORA ITGAM KLRF1 DUSP2 GZMB BTG1 CD300A ZAP70 CASP5 CD69 DOCK8 CD27 GZMK VSIR STAT4 CD44 CD2 PDIA6 XBP1 GNAI2 STAT5A IFNG MYD88 DUSP1 GZMA ITGA4 IL7R ELMO2 IL23R CD48 SELL TIGIT YBX3 LAMP1 PTPRC CTSD CST7 CD37 GIMAP2 FCGR3A RPN2 GNLY S100A10 KLRB1 PCNA CD74 PIK3IP1 IKZF1 IFNGR1 NCOR2 IFITM3 CD3E LAG3 FYB1 CX3CR1 APOBEC3G SELPLG ARL4C CBLB CCL3 PRF1 LGALS1 KLRG1 TNF LAP3 IGBP1 TBX21 CXCR4 GIMAP5 FOSB CCL5 NKG7 IL4R PRDM1

Column: 41467_2024_45213_MOESM6_ESM.xlsx-CD8_B_FlareV_vs_RemV-marker
Genes (125): ADA IFITM3 TSPAN32 FYN GIMAP2 RGS1 CD3G DOCK8 VSIR IL32 SELPLG CD3E CASP5 CD37 ITGA4 PRF1 GNLY GAPDH IFNG FCGR3A ITGAM TIGIT STAT6 RPN2 ZAP70 LIPA CD300A EGR1 FOSB CD52 CX3CR1 LAG3 CD7 KLRF1 FYB1 MYO18A BIN2 STAT5A B3GAT1 NKG7 CD48 GNAI2 APOBEC3C ARL4C ITGAE PCNA BAX CCND2 GZMK PDIA4 IL12RB1 S100A10 ATF6B VPS28 GIMAP5 TCF7 RIPOR2 CNOT2 CD27 CCR5 MYD88 KLRG1 CD8A CTSD LAMP1 ZNF683 ELMO2 STAT3 NCOR2 CD2 CD63 ITGB2 KLRB1 CXCR3 JUNB DUSP1 SELL CD6 PIK3IP1 IFNGR1 CD244 PDIA6 STAT4 KLRK1 CD44 PIK3AP1 RORA CCL5 CD5 YBX3 ANXA5 XBP1 CTSW BCL11B LAT RUNX3 CST7 IL7R LGALS1 IL23R CCL3 CD3D CD74 BTG1 CBLB IGBP1 IKZF1 DUSP2 GZMA JUN CD69 CD8B PTPRC TNF CD247 TBX21 CCL4 PRDM1 IL2RB GZMB IFITM2 APOBEC3G GZMH LCK CXCR4

Column: 41467_2024_45213_MOESM6_ESM.xlsx-CD8_B_RemV_vs_RemB-marker
Genes (115): RGS1 LAG3 CD8A DUSP1 PCNA ELMO2 PDIA4 APOBEC3G MYO18A IKZF1 ATF6B BTG1 GZMB FYB1 GZMH CD74 SELL SELPLG CXCR3 PIK3IP1 ADA KLRG1 STAT6 IFITM3 PRF1 CD3G ITGA4 ANXA5 FOSB KLRK1 JUNB EGR1 CD244 LGALS1 IL23R CST7 CX3CR1 CD2 DOCK8 LAMP1 GZMA VSIR VPS28 CD3E GZMK CCND2 TNF CD69 RUNX3 CXCR4 YBX3 GIMAP2 LIPA NKG7 IL32 PRDM1 CD48 IL7R ITGB2 ZNF683 CTSD FCGR3A CCR5 XBP1 JUN IGBP1 BIN2 ITGAM GIMAP5 RPN2 CCL3 CASP5 TCF7 CD44 LAT ZAP70 TSPAN32 CD7 CTSW CD3D GNAI2 CD300A ITGAE BCL11B GAPDH ARL4C RIPOR2 CD63 CD52 STAT3 S100A10 CCL5 PDIA6 CD37 PTPRC CCL4 IFITM2 BAX IFNG CD27 DUSP2 CBLB MYD88 CD5 NCOR2 CD8B CD247 CD6 TBX21 STAT4 IL2RB LCK GNLY FYN APOBEC3C

Column: 41467_2024_45213_MOESM6_ESM.xlsx-CD8_C_FlareB_vs_RemB-marker
Genes (130): LAMP1 BAX ATF6B VSIR RIPOR2 NCOR2 TSPAN32 IL7R LAP3 SELPLG IFNGR1 LTB CD5 STAT6 ITGB2 KLRB1 BCL11B CTSW APOBEC3C CXCR4 FOSB CYB5B KLRG1 EGR1 CD2 PIK3IP1 GIMAP5 FYN CD63 JUNB CD3E TRIB2 PDIA4 MYC CD6 CD74 IL2RB CST7 CD247 CBLB CCND2 PTPRC IFITM3 CD8B NKG7 IKZF1 CNOT2 CD48 LAT CD8A IGBP1 GZMK LIPA ANXA5 ICOS TIGIT PRF1 ADA YBX3 DUSP2 GZMA TNFRSF25 IFITM2 ITGAE BIN2 STAT5A STAT3 LEF1 CCL5 CD44 MYO18A CD69 ZNF683 FYB1 CD37 ARL4C DOCK8 ZAP70 CD3G ITGA4 IL4R XBP1 DUSP1 CD28 CD52 TNFSF10 CD7 LCK TBX21 BTG1 IL32 TNF FAS APOBEC3G PRDM1 IFNG LGALS9 MYD88 JUN TCF7 CTSD LAG3 GAPDH VPS28 GIMAP2 IL23R RUNX3 STAT4 GZMH KLRK1 BCL2 PDIA6 CD3D PASK SELL ELMO2 TNFSF8 RGS1 CD27 PCNA CCL4 S100A10 CD300A GNAI2 CXCR3 CCR7 LGALS1 RPN2 CASP5 TRAT1

Column: 41467_2024_45213_MOESM6_ESM.xlsx-CD8_C_FlareV_vs_FlareB-marker
Genes (131): IGBP1 LAP3 STAT5A GAPDH BAX IL23R CD8B CXCR3 DUSP1 TBX21 GNAI2 TNFSF8 TRAT1 LIPA ITGAE TNFRSF25 PASK STAT4 IL7R ANXA5 GZMA IFNG CD27 CTSD TIGIT CD52 CCL5 LGALS9 ITGB2 LAT IFNGR1 CD28 IFITM2 CYB5B EGR1 CCL4 NKG7 CTSW CCR7 FYN CD74 ITGA4 LTB BTG1 CD63 CD300A KLRK1 IKZF1 FAS RPN2 CD48 GZMH JUN TRIB2 IL4R CD5 CXCR4 LAMP1 IFITM3 S100A10 CD8A CD2 BCL2 CBLB CD247 BIN2 STAT3 CD37 APOBEC3C PDIA6 CD3D PDIA4 ARL4C IL32 GIMAP5 MYO18A DOCK8 CD7 ZNF683 ATF6B XBP1 BCL11B KLRB1 DUSP2 CST7 PRDM1 KLRG1 BIRC3 RIPOR2 APOBEC3G FYB1 SELL LGALS1 ELMO2 MYC IL2RB ADA CASP5 MYD88 PIK3IP1 TNF VSIR TCF7 STAT6 GIMAP2 ICOS LAG3 PTPRC FOSB YBX3 VPS28 CD3E LCK ZAP70 PRF1 CNOT2 SELPLG GZMK TNFSF10 CCND2 RGS1 CD3G PCNA TSPAN32 CD69 CD6 JUNB RUNX3 LEF1 NCOR2 CD44

Column: 41467_2024_45213_MOESM6_ESM.xlsx-CD8_C_FlareV_vs_RemV-marker
Genes (132): TNF ELMO2 CASP5 CD247 KLRB1 PDIA6 STAT4 RUNX3 VSIR NINJ2 PASK CCND2 CD8A TRIB2 FOSB CXCR3 ICOS KLRG1 LGALS1 TNFRSF25 TNFSF8 FYB1 JUNB ITGA4 CXCR4 MYO18A LEF1 CCL4 IFITM2 PTPRC PDIA4 CTSD LTB TRAT1 IL7R GNAI2 CD300A IFITM3 CD74 FAS CCL5 GZMA DUSP4 PRF1 CD37 LAP3 STAT6 GIMAP5 CD2 CTSW DOCK8 CD27 VPS28 APOBEC3C MYC CYB5B RIPOR2 GZMK NCOR2 KLRK1 KDELR1 ZAP70 EGR1 IGBP1 PRDM1 ITGB2 MYD88 ITGAE BIN2 GIMAP2 LIPA ATF6B JUN LAT TIGIT SELPLG TSPAN32 RGS1 IL2RB CD63 CD3D XBP1 IKZF1 IL32 DUSP2 CD44 PCNA CD52 CD69 CCR7 BAX IL4R ARL4C STAT5A FYN DUSP1 ADA BIRC3 TBX21 ZNF683 CBLB PIK3IP1 CD3E S100A10 STAT3 CD28 LAMP1 APOBEC3G CD3G GZMH LAG3 TCF7 CD5 NKG7 CD6 GAPDH IFNG SELL LCK LGALS9 CST7 BCL11B CNOT2 YBX3 CD7 TNFSF10 CD8B ANXA5 BTG1 RPN2 CD48 IL23R

Column: 41467_2024_45213_MOESM6_ESM.xlsx-CD8_C_RemV_vs_RemB-marker
Genes (129): ZNF683 CD52 ICOS CST7 CCL5 ZAP70 RUNX3 IL7R CD48 APOBEC3G GZMK ATF6B PTPRC FAS IFNG S100A10 BAX CD247 NKG7 TBX21 KLRG1 KLRK1 CCND2 GAPDH LAMP1 CXCR4 RIPOR2 CTSW BIN2 DOCK8 CBLB LGALS9 TRAT1 DUSP1 MYD88 IKZF1 TNF LAP3 DUSP4 CD69 ARL4C NCOR2 SELL PIK3IP1 XBP1 PCNA VPS28 IL23R IFITM2 CD6 PASK GZMH STAT5A CD7 FOSB TRIB2 CD8B RGS1 GIMAP5 LTB EGR1 KDELR1 GNAI2 CD3D JUN FYB1 STAT3 CYB5B CNOT2 NINJ2 CD44 MYO18A ITGB2 CXCR3 JUNB CCL4 CTSD LAG3 LAT TNFSF10 VSIR ANXA5 FYN CD5 LEF1 CASP5 LGALS1 PDIA6 BCL11B GIMAP2 CD27 DUSP2 BTG1 CD63 CD8A CD3E ITGAE LIPA PRF1 ITGA4 BCL2 PDIA4 STAT6 GZMA MYC IL4R PRDM1 CD28 CD3G CD74 CD37 IL2RB IFITM3 ADA SELPLG LCK RPN2 TCF7 BIRC3 TNFRSF25 STAT4 IL32 CCR7 APOBEC3C CD2 IGBP1 KLRB1 TNFSF8 YBX3

Column: 41467_2024_45213_MOESM6_ESM.xlsx-CD8_D_FlareB_vs_RemB-marker
Genes (156): IL7R ATF6B NKG7 YBX3 CCL4 CD52 MKI67 CD244 CD2 RUNX3 CCL5 TRAT1 AURKB CD63 BTG1 PDIA6 SELL MCM2 UBE2C ZAP70 CD8B TRIB2 CD27 CD5 MYD88 VNN2 CHI3L2 ITGA4 VSIR CXCR3 CD247 CD7 STAT4 APOBEC3C TIGIT CYB5B LCK IL2RB VPS28 TNFSF10 LIPA BAX ANXA5 LTB PTTG2 IRF4 COPG1 LGALS1 KLRK1 IL32 NINJ2 IKZF1 ZNF683 KDELR1 CXCR4 LGALS3 STAT1 CTSD LGALS9 BIRC3 MYO18A GNLY RGS1 IL4R RIPOR2 XBP1 CD44 CD74 ITGB2 PDIA4 IL12RB1 CD6 STAT6 IFITM2 KLRG1 IGBP1 GNAI2 CNOT2 IFITM3 CBLB TSPAN32 PIK3AP1 IL23R CCR5 JUN TBX21 TNF ELMO2 ITGAE PCNA CTLA4 FOSB BCL11B LEF1 CD69 GZMA GZMB CD28 MCM4 DUSP2 CTSW FAS CASP5 STAT5A CD48 GIMAP2 ICOS FCGR3A CST7 CD300A APOBEC3G FYB1 GZMK TCF7 PASK ARL4C CD8A CD3G NCOR2 PCLAF PTPRC HMMR TOP2A CCL3 CD3D TYMS STAT3 BIN2 JUNB DUSP1 ADA CD3E LAG3 PRF1 DOCK8 S100A10 GZMH LAP3 RPN2 DUSP4 FYN EGR1 CCND2 LAMP1 PRDM1 MYC IFNGR1 GAPDH DPP4 PIK3IP1 SELPLG EOMES LAT CD37 IFNG GIMAP5

Column: 41467_2024_45213_MOESM6_ESM.xlsx-CD8_D_FlareV_vs_FlareB-marker
Genes (146): LGALS9 CXCR3 MYC BCL11B ICOS TYMS PDIA6 ZAP70 JUN CCL4 PTTG2 TCF7 GZMA CST7 CD3D KLRG1 GZMH RGS1 YBX3 TSPAN32 IL23R PASK LAMP1 CD3E STAT4 GIMAP5 CCR5 NINJ2 PCNA IFNG TIGIT IL7R BAX CD44 GZMK FOSB VSIR CD52 MYD88 CD48 GIMAP2 CD74 PIK3AP1 ATF6B SELPLG LTB TNF BTG1 CD28 IL32 TBX21 MYO18A CTLA4 KLRK1 CD27 EOMES IL2RB CD8B ITGAE RPN2 CCND2 KDELR1 FCGR3A DUSP1 CXCR4 LEF1 CASP5 SELL DUSP4 CNOT2 CD6 PRF1 PIK3IP1 FYN RIPOR2 CD300A APOBEC3G TRAT1 LAT CD63 CD7 PRDM1 CD244 JUNB CD2 CTSD NKG7 EGR1 DUSP2 COPG1 VNN2 GZMB IL4R TRIB2 LAG3 ITGB2 APOBEC3C PTPRC ADA ITGA4 IFNGR1 CD247 CCL3 CTSW STAT6 FAS BIN2 STAT3 IGBP1 CCL5 XBP1 LGALS1 CD37 DOCK8 CD69 LIPA S100A10 TNFSF10 CBLB NCOR2 CYB5B RUNX3 LCK IFITM3 VPS28 IFITM2 CHI3L2 GNAI2 LGALS3 FYB1 ELMO2 CD5 CX3CR1 CD8A ARL4C LAP3 PCLAF ANXA5 PDIA4 CD3G MCM2 MCM4 GAPDH STAT5A IKZF1 IL12RB1

Column: 41467_2024_45213_MOESM6_ESM.xlsx-CD8_D_FlareV_vs_RemV-marker
Genes (147): YBX3 VSIR FAS CTLA4 BAX TCF7 APOBEC3C JUN PRDM1 PIK3IP1 SELPLG GZMB CD3D RIPOR2 LAG3 FYN STAT4 BIN2 IL7R LAMP1 TNFSF10 TIGIT CHI3L2 ARL4C CD2 CASP5 LAP3 LGALS3 JUNB CCL5 ZAP70 CD28 IFNG CBLB DUSP1 PRF1 KLRK1 COPG1 FCGR3A EOMES CXCR3 TRAT1 CD247 STAT5A PDIA4 S100A10 LGALS1 LCK CCL4 CD69 CD48 CXCR4 IFITM2 IL2RB ADA APOBEC3G NCOR2 TBX21 LGALS9 ANXA5 CD7 VPS28 GNAI2 GZMH LEF1 GNLY CX3CR1 VNN2 TYMS CD300A BTG1 MCM2 NKG7 PDIA6 CST7 CD52 PIK3AP1 LAT KDELR1 RGS1 EGR1 FOSB PTTG2 ITGAE LIPA IL23R GZMK TNF SELL ITGB2 RUNX3 STAT6 CCL3 CYB5B CNOT2 DUSP2 FYB1 IL32 ELMO2 KLRG1 CD244 CD8A GIMAP2 DOCK8 PCLAF CCR5 IFNGR1 NINJ2 CTSD IL12RB1 IKZF1 IFITM3 IL4R GZMA DUSP4 TRIB2 CD3G CD74 XBP1 MYO18A GAPDH PCNA CD6 BCL11B IGBP1 CD37 MYC ATF6B ICOS TSPAN32 CD8B MCM4 CD44 MYD88 CD3E CTSW LTB CD5 PTPRC CD27 GIMAP5 CD63 RPN2 CCND2 PASK ITGA4 STAT3

Column: 41467_2024_45213_MOESM6_ESM.xlsx-CD8_D_RemV_vs_RemB-marker
Genes (151): IFNG ARL4C MYO18A APOBEC3G CD6 CNOT2 LGALS3 MYC CXCR4 AURKB LGALS9 CTLA4 LAT CD3G CCR5 ADA JUNB GZMH CD69 PRDM1 TNFSF10 VNN2 VSIR CD8A CTSW GIMAP2 PCNA LCK CD74 CD3E CD8B FYB1 FAS CD48 CD3D DUSP1 IRF4 LAG3 TBX21 CD63 GAPDH PDIA6 SELL STAT1 MCM2 PDIA4 ELMO2 PCLAF ITGA4 DUSP2 STAT4 PTPRC IL2RB GNLY ATF6B ITGB2 RIPOR2 IFNGR1 MYD88 BCL11B ITGAE MCM4 GZMA GZMB CHI3L2 STAT6 GZMK XBP1 LAP3 CST7 IL7R LTB FCGR3A IGBP1 TRAT1 CD28 RUNX3 BIRC3 CYB5B DOCK8 KDELR1 IL32 STAT3 EGR1 S100A10 DPP4 UBE2C TOP2A PIK3IP1 COPG1 IL23R ICOS CD27 FYN TNF CCND2 CD7 IFITM3 NKG7 CD300A NCOR2 GNAI2 LGALS1 PASK HMMR SELPLG DUSP4 TYMS CXCR3 BAX CD52 TIGIT BTG1 CCL4 GIMAP5 VPS28 PRF1 CD247 CBLB KLRG1 LIPA ZNF683 LEF1 JUN PTTG2 RPN2 IL4R BIN2 CD44 ANXA5 IKZF1 KLRK1 RGS1 APOBEC3C FOSB TCF7 CD244 STAT5A ZAP70 CASP5 IFITM2 CTSD YBX3 CD2 CD37 IL12RB1 CD5 MKI67 LAMP1 CCL5 TRIB2

Column: 41467_2024_45213_MOESM6_ESM.xlsx-CD8_E_FlareB_vs_RemB-marker
Genes (132): BCL11B VSIR NKG7 CD8A ITGB2 CCND2 PIK3AP1 LGALS3 ZBTB16 ADA GIMAP5 CD44 ARL4C BCL2 RGS1 CD63 ATF6B ANXA5 GNAI2 RORA CD247 LCK TSPAN32 JUN CCR5 ZAP70 CCL4 TBX21 CD3E CD3D CD2 STAT4 CD8B LGALS1 YBX3 CD5 GZMH ELMO2 CXCR4 KLRG1 CCL5 RIPOR2 IL23R DUSP2 STAT5A IL7R PCNA KLRK1 CD3G IL18R1 SELPLG FOSB KLRB1 S100A10 TCF7 IER3 FTH1 IGBP1 IFITM3 IFNGR1 CTSW MYD88 ITGAE GNLY VPS28 BAX MYC PDIA6 LAT TRIB2 GZMK CD52 IL32 PDIA4 CASP5 CD27 CD48 IL12RB1 LAG3 TNFRSF25 STAT6 NCR3 APOBEC3G EGR1 IL2RB LAMP1 NCOR2 CD7 CD300A PRF1 PTPRC JUNB FYN IKZF1 GZMA PRDM1 CST7 TXK TNFSF8 IL18RAP GIMAP2 LIPA RORC CD28 TNF BIN2 CD37 CD69 IFITM2 MYO18A RPN2 RUNX3 DPP4 LTB IFNG DUSP1 IL4R BTG1 GAPDH CD6 FYB1 PIK3IP1 TRAT1 ITGA4 CD74 APOBEC3C DOCK8 XBP1 CTSD STAT3 CBLB LAP3

Column: 41467_2024_45213_MOESM6_ESM.xlsx-CD8_E_FlareV_vs_FlareB-marker
Genes (133): CD27 CD3E CD44 APOBEC3C MYO18A KLRG1 PTPRC FYB1 KLRK1 IL7R CASP5 BIN2 NCR3 CD3D ATF6B CD74 CD63 TNF IFITM3 ZAP70 GNAI2 CD52 RORC STAT5A LAP3 PIK3AP1 TNFSF8 EOMES SELPLG CD6 RUNX3 CTSD LIPA GIMAP2 GZMK LAMP1 EGR1 LAG3 CD8A DUSP2 LCK PDIA6 FOSB NCOR2 CCL4 LGALS1 CCR2 ANXA5 IL2RB CD247 CCL3 IFNGR1 TNFRSF25 CXCR4 CD8B VSIR VPS28 BAX DOCK8 CTSW PIK3IP1 ITGA4 GIMAP5 GAPDH CD28 STAT3 CCND2 LGALS3 CD37 BTG1 ITGB2 YBX3 GZMH RORA DUSP1 RGS1 CD2 TRIB2 CD3G IGBP1 IL4R IFNG STAT6 CNOT2 ITGAE LAT NKG7 ZBTB16 RIPOR2 CD7 APOBEC3G GNLY ADA GZMA CD69 DPP4 IKZF1 ARL4C CBLB IFITM2 IL23R CD300A MYC KLRB1 CD5 CCR5 S100A10 CCL5 CD48 FYN TCF7 LTB STAT4 PDIA4 TRAT1 BCL11B MYD88 IL18R1 IL12RB1 RPN2 ELMO2 PRDM1 TBX21 BCL2 JUN TSPAN32 IL32 JUNB CST7 PCNA XBP1 PRF1 IL18RAP

Column: 41467_2024_45213_MOESM6_ESM.xlsx-CD8_E_FlareV_vs_RemV-marker
Genes (137): CD27 IFNG CXCR4 PDIA4 CD63 BIN2 NCOR2 IL32 IFNGR1 FYN TBX21 FYB1 XBP1 CTSD JUNB TRIB2 BTG1 CCR2 CCND2 TNFRSF25 CXCR6 LGALS3 CD74 FTH1 EGR1 APOBEC3G MYC CD3G CD8A GIMAP2 CD8B IL7R CD2 ITGA4 IFITM3 GIMAP5 BAX ZBTB16 LTB CD48 CCR5 CD6 CD52 GAPDH LIPA CCL3 PTPRC CD69 MYD88 CD28 CCL4 DUSP1 STAT5A TNF GZMK CCL5 IGBP1 TSPAN32 RORA DPP4 TCF7 PIK3IP1 MYO18A NCR3 APOBEC3C ATF6B IL2RB YBX3 PRF1 DUSP2 BCL2 LAT PIK3AP1 CD3D VPS28 KLRB1 RIPOR2 CTSW TRAT1 CST7 RORC BCL11B CD37 CD3E JUN LAMP1 LAP3 KDELR1 IL23R KLRG1 GNLY ARL4C CD5 ITGAE NKG7 TXK EOMES RGS1 PDIA6 KLRK1 CD7 DOCK8 IER3 CBLB STAT4 ELMO2 STAT6 ANXA5 STAT3 IFITM2 ADA IL4R CD44 CD300A IL18RAP ZAP70 RUNX3 CNOT2 VSIR S100A10 LCK PCNA SELPLG LGALS1 IKZF1 GNAI2 ITGB2 PRDM1 CD247 GZMH GZMA RPN2 TNFSF8 FOSB IL18R1 LAG3 CASP5

Column: 41467_2024_45213_MOESM6_ESM.xlsx-CD8_E_RemV_vs_RemB-marker
Genes (128): GZMK CD8A TNF CD7 CCL5 VPS28 IER3 IKZF1 GNAI2 KLRG1 DOCK8 GIMAP5 TNFRSF25 TNFSF8 CXCR4 CD63 LGALS3 CD6 PDIA4 ITGB2 LTB LAMP1 JUN BCL2 ATF6B TBX21 BCL11B GNLY CCR2 FOSB NKG7 IFITM3 LGALS1 LIPA CD48 STAT5A STAT4 CD3E IGBP1 CD2 ZAP70 CD37 ZBTB16 NCOR2 CD3D CD69 ANXA5 KDELR1 RGS1 ADA BAX LAG3 KLRK1 SELPLG CTSD IL7R TXK STAT6 CD28 CCR5 RUNX3 LAT XBP1 GIMAP2 APOBEC3C CD44 DPP4 CASP5 VSIR RORC KLRB1 PRDM1 MYO18A BTG1 RORA STAT3 MYD88 PCNA CCND2 IFNGR1 APOBEC3G CD52 DUSP2 IL23R IL32 DUSP1 CD8B PIK3AP1 CD3G CD74 TSPAN32 IL18RAP CXCR6 S100A10 CD300A LCK GAPDH GZMH CBLB CD27 CST7 TCF7 ITGA4 CTSW PDIA6 CCL4 FYN IL2RB PTPRC GZMA FYB1 IL18R1 FTH1 ARL4C CD5 JUNB IFITM2 RIPOR2 BIN2 ELMO2 PRF1 NCR3 MYC RPN2 EGR1 PIK3IP1 CD247 TRAT1

Column: 41467_2024_45213_MOESM6_ESM.xlsx-CD8_F_FlareB_vs_RemB-marker
Genes (139): CXCR6 ZBTB16 TCF7 IL2RB BCL11B CD3D PIK3AP1 KDELR1 GZMK CD5 CASP5 LGALS3 PRF1 CD69 PDIA4 VPS28 GZMH S100A10 JUNB EGR1 CCND2 CCR5 YBX3 IL32 CD8A ARL4C CD52 DUSP1 CXCR4 ELMO2 PTPRC GZMB ATF6B CD48 ZAP70 RPN2 DOCK8 LAP3 RORC MYD88 LCK IGBP1 CD3G FTH1 XBP1 CTSD CD27 TXK ITGAE IL12RB1 DPP4 CBLB IKZF1 CD28 FYN VSIR CCL5 GAPDH NCOR2 IER3 BTG1 PCNA KLRB1 TNFSF8 LIPA CD3E IL18RAP CCL3 BIN2 PRDM1 MYC KLRK1 PDIA6 APOBEC3C CD2 IL18R1 ITGA4 GZMA NKG7 CD37 GIMAP5 ITGB2 CCL4 GIMAP2 LGALS9 IFNGR1 CD160 STAT4 TRAT1 CD7 KLRF1 CD44 BAX NCR3 CD247 CNOT2 RIPOR2 IL4R STAT3 RGS1 STAT6 FOSB GNAI2 LAMP1 KLRG1 SELPLG CD6 CD63 TSPAN32 CTSW GNLY CD74 FYB1 TNF LGALS1 BCL2 CST7 IFNG CD300A IFITM2 PIK3IP1 ANXA5 CD244 LTB RUNX3 IL23R MYO18A CD8B DUSP2 TNFRSF25 IFITM3 JUN IL7R STAT5A TBX21 APOBEC3G ADA LAT LAG3

Column: 41467_2024_45213_MOESM6_ESM.xlsx-CD8_F_FlareV_vs_FlareB-marker
Genes (146): GZMH CD247 ZAP70 KLRF1 EOMES S100A10 LAMP1 CD8B MYC CYB5B ELMO2 YBX3 CCL5 LGALS3 NKG7 ADA IFNGR1 FYB1 EGR1 NCOR2 CTSD CD300A IL7R CST7 TIGIT RORA BAX LGALS9 IL32 IKZF1 TSPAN32 ITGB2 FYN LAT CD6 STAT5A TXK IL18RAP FAS PIK3AP1 CASP5 DOCK8 RGS1 PCNA TNF IL4R CBLB PTPRC LCK CD37 KLRG1 CD160 LIPA FTH1 CXCR6 ZBTB16 STAT6 KLRB1 IFNG JUN CD63 ITGA4 CD2 CD5 TCF7 VSIR CD3E GZMA CCR5 RPN2 KDELR1 PDIA6 ATF6B CNOT2 DUSP1 CD48 STAT3 FCGR3A GZMK MYO18A CTSW ARL4C GIMAP5 BTG1 CCND2 TBX21 CD69 GZMB GNLY CD3D LGALS1 LAP3 CD52 RIPOR2 CXCR3 CHI3L2 CD74 IL12RB1 BCL11B CD8A GNAI2 RUNX3 NCR3 LAG3 IGBP1 IL23R DPP4 CD27 CCL3 IL18R1 TNFRSF25 CD44 STAT4 IFITM2 KLRK1 IL2RB APOBEC3C MYD88 TNFSF8 APOBEC3G ANXA5 GIMAP2 SELPLG CD244 VPS28 PDIA4 CD3G PRF1 IFITM3 CD28 ITGAE JUNB CCL4 LTB PRDM1 PIK3IP1 BCL2 FOSB GAPDH DUSP2 XBP1 RORC BIN2 CD7 CXCR4 TRAT1
